Gene lists read by software from the paper's tables and supplementary files (Rummagene). Names were converted to human gene symbols, whatever the organism studied; row order is not kept.

Genes (6): TFB2M, TFAM, NEIL1, PPIF, APEX1, ERCC5
Column: supp_gks565_nar-00097-v-2012-File007.docx-1-Protein_Name
Caption: Supplementary Data

Paper: PMC3458532
